Paper: PMC4355574
Gene lists read by software from the paper's tables and supplementary files (Rummagene). Names were converted to human gene symbols, whatever the organism studied; row order is not kept.

Column: 13075_2015_544_MOESM7_ESM.docx-0-Gene_name
Genes (11): TGFB3, EGF, COL3A1, POU3F4, MMP3, COL1A1, ACAN, MYF5, IGF1, MMP16, MYH1

Column: 13075_2015_Article_544.nxml--Unnamed_2
Caption: on the original RNA from all donors used to perform the RNA-Seq experiment (Table **10**)  Real-time polymerase chain reaction analysis of 14 selected genes reveals good correlation with RNA-Seq resultsAgeDifferential expressionEGFPOU3F4MYF5TGFB3MMP16COL3A1MYH1IGF1COL1A1MMP3ACANXISTLINC00957RP11.308 N19.1
Genes (9): IGF1, TGFB3, EGF, MMP3, RPS16, COL1A1, MMP16, POU3F4, MYF5

Column: 13075_2015_Article_544.nxml--Unnamed_0
Genes (16): LDB1, COL3A1, CAPN6, MYH1, SYT11, ODC1, PNRC1, PRKAA2, CRABP2, CITED2, F13A1, CPXM1, COL1A1, ADAM12, FAP, PERP

Column: 13075_2015_544_MOESM5_ESM.xlsx-hepatic_fibrosis-Hepatic_fibrosis_and_cell_activation; 13075_2015_544_MOESM5_ESM.xlsx-hepatic_fibrosis-Unnamed_2
Genes (8): COL3A1, LAMA1, MYH1, IGF1, TGFB3, COL1A1, EGF, SERPINE1

Column: 13075_2015_544_MOESM5_ESM.xlsx-Glioblastoma_signalling-Glioblastoma_signalling; 13075_2015_544_MOESM5_ESM.xlsx-Glioblastoma_signalling-Unnamed_2
Genes (7): CDKN2A, RHOU, SRC, EGF, WNT16, FZD10, IGF1

Column: 13075_2015_544_MOESM2_ESM.xlsx-higher_in_old-ensemble_gene_id
Genes (170): FOXA2, EGF, FOXG1, POF1B, IP6K3, CDKN2B, LRP1B, MYF5, CFAP90, PDE7A, ABCB11, WNT16, SLC26A4, CTTNBP2, SCG2, WASF3, CDKN2A, MAOA, ITPR3, PAX6, SLC6A15, ISM1, NTNG1, SMAD9, SOD3, TRAT1, ERBB4, DSC3, LRRIQ1, WDR72, CCDC178, MDFIC, RBM11, TMEM196, EPHX4, RSPH4A, SORBS1, PTX3, CYP3A5, KLHL14, PLPPR1, GOLGA8B, FAM47E, ZNF711, RADX, TMEM255A, IL7, NKX6-1, MCTP2, UBE2U, DEFB1, TSPAN8, SKAP2, IBSP, SCIN, POU3F4, PRDM8, FGFBP2, EPHA6, PAX3, RIMS4, CACNA2D3, RHOU, CP, NAP1L2, UNC5C, PCDH11X, ASAP3, PRUNE2, LGR5, TMEM154, RORB, DACH2, GRIA4, TRPC3, TFCP2L1, CYP4X1, PTPRQ, SLITRK3, APOB, SLAIN1, RYR3, CABCOCO1, ISL1, FGF10, SLITRK4, FTCDNL1, SCGB3A2, RIMS1, DUSP4, LIN7A, MYBPC1, STS, CDH2, RSPO1, MYPN, FOLH1, BRS3, DLX6, VGLL2, ARPP21, SLC39A8, ALX1, PLCH1, BTC, ADGRG4, ADCY2, CCDC181, PGR, POU3F3, WEE1, GALNT3, CPAMD8, ALPK2, TTN, ACSS3, BDNF, DOCK5, NXPH2, BRINP3, ADAM22, GABRA4, PHYHIP, CLVS2, PCSK1, ZNF385B, SATB2, CFAP69, CRTAC1, NUP210L, CYP24A1, FKBP5, ARL4C, SULT1C2, UCHL1, LHX9, NELL1, PCDH10, SLC22A15, DES, PCLO, PRRG4, ZNF676, NEGR1, NOVA1, GPC6, GPR83, PCDH11Y, FOXP2, SCAND3, GLDN, RIPOR2, DNAH8, IGFN1, SCN3A, LVRN, PTPN22, CHPT1, MYOCD, GABRB1, INSM1, PHACTR3, NKX2-1, PRLR, HTRA4, GALNT13, SLC7A2, PAX9, TFAP2B, TACR3

Column: 13075_2015_544_MOESM2_ESM.xlsx-lower_in_old-Ensemble_gene_ID
Genes (147): ANTXR1, EVX2, NFASC, MSTN, FAM124B, MAFB, IGF1, IL32, S100A16, HAPLN1, MARVELD2, CPE, BGN, DSP, KDELR3, PI15, LRRN2, PLEKHG4B, CSRNP3, FAM13C, EML5, ADAMTS3, PLOD1, SERPINE1, AFF3, FCGR3B, ITGA2, ASPHD2, EGR2, ARHGAP15, CRABP2, SLC7A14, MYH1, GRIN3A, MINAR1, BHLHE40, CA4, DCX, SERPINA5, FLRT3, NID2, SLC50A1, ADGRA3, CACNB4, TGFB3, SERPINH1, ABCB1, TMEM273, THY1, CCDC112, PTHLH, ZIC3, HBB, SEMA3E, SOSTDC1, CERCAM, CAPN6, ADAM12, RGS11, NEDD4L, SRC, RARG, KIF20A, PYCR1, SLC35F3, OSR1, LYPD1, IGSF10, ZNF385D, CLEC3A, PRICKLE1, LDB2, LIPG, COL15A1, MMP16, CCDC80, MCTP1, PAMR1, IL31RA, ADGRF5, CYP1A1, LOXL3, GUCY1A2, FAP, RGS3, CGREF1, DIO2, TIPARP, COL1A1, COL3A1, H1-5, KCND2, TMEM266, MXRA5, NEFH, TK1, XKR6, SYT13, TNFRSF8, LAPTM5, FCGR3A, ANO1, DMTN, FABP5, LRRC15, CLEC11A, DIRAS1, KCNJ8, SLCO1C1, SHC2, HBG1, PIEZO2, SDC1, LAMA1, SLC41A2, CRISPLD1, BMPR1B, GJC1, ADCY7, ELMOD1, DOK1, UTS2R, JAM2, ANGPTL1, AKR1C3, FZD10, TNN, EMCN, ZNF518B, NREP, OLFML2B, RUNDC3B, ANKRD65, PLPP4, HLA-DRB1, FPR3, CCDC8, HLA-DRB5, ENKUR, SCN4B, LOXL2, OAF, GAS2, GPR143, AVPR1A, RFLNB, FMO1

Column: 13075_2015_544_MOESM3_ESM.xlsx-higher_old-gene
Genes (125): NAP1L2, PNRC1, ADGRD1, H2AJ, HMGB2, SCG2, VGLL3, TRAF1, STS, CDO1, NCAM2, ODC1, GDF6, SLC39A14, F13A1, SLC10A6, GPC6, RERG, CEBPD, NXPE2, DES, MGP, KLF15, GPX3, CHPT1, LAMC3, DUSP4, PHGDH, ZIC1, ABCD2, GABARAPL1, TMEM154, CCL13, PDE3B, BTC, CXCR4, CLVS2, FBXO32, DSE, PRDM8, BCAT1, APOD, PDK4, BMP3, LVRN, CYP4X1, SORBS1, SERPINA3, ACSS3, FRZB, C7, BMPER, CA8, NFIL3, PCDH20, FGF9, RADX, TRIM4, ACOT11, F3, LEPR, PRKAA2, ANKRD1, CP, NEGR1, PRUNE2, SKAP2, GLUL, C3, CITED2, APOB, SLC39A8, TSPYL2, SLC22A15, POU3F3, SLC7A2, PERP, RTN1, FGFBP2, ATOH8, RHOU, ZNF676, ARID5B, PLA2G2A, SCIN, MT2A, SMAD9, WASF3, SOD3, DOCK5, C11orf96, ACADL, FOS, PRRG4, TCEAL2, ANK3, LDB1, FGF10, DLX5, MSX2, SYT11, SLPI, MAOA, GLDN, SVEP1, SLITRK4, TTN, ADCY2, CAB39L, PM20D2, PGR, ZNF300, CRTAC1, PRLR, GALNT13, BEX5, ITPR3, FKBP5, SLC19A2, PTN, TSC22D3, SAA1, GALNT15, CIRBP, BTG2

Column: 13075_2015_544_MOESM3_ESM.xlsx-lower_old-gene
Genes (197): IGF1, HLA-DRA, FAM43B, COL1A1, CPXM1, MRPL17, DIO2, H4C5, ADAM12, RAB31, LRRC8C, CACNB4, SSR3, AKR1C2, ZNF697, DDIT4, MYH10, MMP16, CALU, HSD3B7, LHFPL6, P3H2, ANTXR1, FAT4, HLA-DRB1, RNASE6, CILP2, DEGS1, LAMA1, H4C3, ATP5F1E, ABI3BP, HTRA3, MXRA5, LDB2, PLP1, SOSTDC1, SCX, COL11A2, FLRT3, DSP, RNF152, KCNK6, S100A9, FABP5, LYPD1, LGALS1, TNFAIP6, EDN1, VEGFC, FNDC1, CENPF, MPEG1, POGLUT2, CYP7B1, ENPP1, SERPINI1, ECM1, S100A4, OSR1, TRAM2, OSTC, SCRG1, HAPLN1, SV2A, GIMAP4, MYH1, ADGRA3, ELOVL5, ADAMTS3, SSC5D, GIMAP2, PDE4B, DIPK2B, S100A10, TGFB2, PPIC, FAP, ENPEP, CCDC8, RAI14, MT-CYB, H3C11, BASP1, FCN1, CCDC80, LOXL2, PREX2, ZNF474, MYCT1, AKR1C3, ZNF385D, APLNR, LRRC15, COL5A3, NRK, COL14A1, DPT, FCER1G, MB21D2, ANGPTL1, STMN3, IER3, HES1, RCAN1, RINL, CLEC14A, PAMR1, GNG11, TSHZ2, HOXD13, TIPARP, PPP1R14B, OAF, CRISPLD2, LAPTM5, COL5A1, HLA-DRB5, SPON1, RGS3, WWC3, FLRT2, TPPP3, NRP1, EGR1, ANKRD50, PTGFRN, NID2, SERPINE1, AKR1C1, COL3A1, SERPINB9, GIMAP6, CNKSR2, OLFML2B, TMCC3, MAFB, COL15A1, ECSCR, EEIG2, NEO1, ADAMTS2, H1-5, RFLNB, TSLIG3A, KERA, TGFBI, THY1, EVX2, CAPN6, FAT1, KCND2, AKR1A1, SERPINH1, COL5A2, BMPR1B, HSPA5, RABAC1, TSPAN2, FGF18, FPR3, HIVEP2, NREP, IL27RA, ANOS1, CD93, PCOLCE, TET1, DBI, SEC61G, PLA2G4A, HSBP1, CPE, CRISPLD1, KCTD12, C1QL3, FAM124B, RBP7, KLF10, GUCY1A2, CRABP2, FLT1, PLOD2, MANF, NOP10, EMCN, SLN, GIMAP7, TGFB3, PLEKHA4, TNC, TMEM273, CPA3, COL6A1, BHLHE40, GIMAP8, ALOX5AP
